Gene lists read by software from the paper's tables and supplementary files (Rummagene). Names were converted to human gene symbols, whatever the organism studied; row order is not kept.

Genes (1542): LTBR, TIMM22, EMP3, GAD1, RNF135, ELF4, ESS2, SPATA2, FBXL12, ATXN7L2, ID3, CYB5R1, ACVR1B, OAS2, LAMB3, GPRC5B, THBS1, SF3A2, TMBIM1, SCAND1, RBM14, GPRC5C, SNU13, SPATA2L, CRY2, SERPINA1, BAIAP2, TBC1D9, COL6A2, APOBEC3F, TRIP6, ZDHHC8, UBE2O, XIRP1, SLC25A12, PDCD1LG2, PLD3, ANXA11, MLH3, NSD1, SDC4, C11orf24, LRRC8A, TSSC4, RUSC2, ITPRIP, RHBDL2, GATAD2A, ZNF8, RIPK2, STOML1, PTHLH, NUAK1, DUSP7, RNF14, STING1, CSTF3, SLC16A4, FAM43A, UBTD1, KIF7, CEP19, COL1A2, CD276, GAREM1, SLC25A38, PER1, DUSP4, EFNA1, SLC25A29, MAST4, TUFT1, FOXS1, PLEKHM1, PIGO, STC1, TRIB1, IL1RAP, TFAP2A, ZNF512, SLC35C1, S100A2, SLC35F6, ICAM2, HNRNPC, BCL3, GBA1, B4GALT1, F3, DHX34, CCN2, SNRPA1, CMBL, DUSP6, SEZ6L2, NACAD, SH3RF2, SKI, B3GALT6, RBM15B, JUN, ATN1, NDUFC2, PADI1, LRRC32, SH3D19, RGS14, CNP, LPCAT4, ARMCX6, ASB2, ZNF23, RERE, CACNB3, BCL2L13, ZNF205, FOXP4, CHST12, AJUBA, UBAP1, BAD, TMEM201, IL10RB, DUS3L, EHD2, TSC22D3, EVA1B, DCHS1, CD82, EIF1AD, ERGIC3, YDJC, FRMD4A, HBEGF, C1R, NHSL3, HAS3, CREB3, ADAMTSL5, TRERF1, CNPY3, SLC28A3, RPUSD1, RPL27, APLP1, LCOR, ACKR3, DNMBP, KANK2, GOLPH3L, DNAJC14, STC2, CCDC86, KEAP1, KDM5D, FAM89B, CD274, AP2S1, TNFAIP1, F2RL2, UQCR11, ARID5B, TAPBPL, GPAT4, C1QTNF6, GRN, PCGF1, MAML1, TRIM21, HTR7, CDC42EP2, KSR1, CNOT12, E4F1, NR4A1, MLX, LIME1, JMJD6, TRIM38, GUK1, C19orf12, RGL1, IGHMBP2, CDCA5, SULT4A1, AKR1B10, GDNF, SMUG1, SDF4, PATZ1, NABP2, GET4, ZBTB7A, SAMD9L, CCDC184, BCL2L1, PARP10, CREBRF, SYDE1, CARD6, ADCY9, PPP1R3B, IRS1, ZSWIM1, CARS2, DHDDS, LSR, DOCK3, WDR91, LGALS1, CCRL2, ZNHIT2, GRAMD2B, WNT2B, C1QL1, ZNF628, CDK6, MZT2A, WTIP, PSEN2, C1S, DRAM1, ADCY7, PFKFB3, ARMCX1, MRPL38, PLK2, BCAM, POP1, COX8A, FIZ1, BAK1, ADGRL1, ATP5MC2, CEBPD, IRF2BPL, SNRNP70, MED20, ANKZF1, MAP2K2, PDLIM2, CCDC142, CTU1, YJU2B, STX1A, CEBPB, GPR87, YRDC, CALB2, ZNF707, ARL8A, THRB, MEX3D, SHROOM1, NFKBIZ, LYNX1, URGCP, ZNF513, MCC, MAU2, DCBLD2, APOL2, PRDX5, AMBRA1, NHSL1, PANK4, VASP, NEDD9, TMED1, IL1A, ZNF516, PTCHD4, ITPRIPL2, MED16, FAM174C, HSPB8, HLA-C, DNAJB2, FOXO3B, ABCA13, DDA1, TMED9, STOM, EDA2R, MEF2C, HSF1, NAA60, RFX1, OSR1, S100A11, MDK, SLC30A1, CHMP6, PDGFA, IFNGR1, ZNF48, SLC61A1, RPS29, SH3BP5L, MAFF, ZSCAN25, TPM2, MYL9, TRPM2, PLEKHG5, PPCDC, JDP2, TOMM40L, SAMD5, TMSB10, TSPO, WBP2, MEAK7, SLC2A3, ZNF579, ZFP64, FOXD2, EFNA5, GMEB2, REPIN1, BYSL, ARHGAP17, NACC1, RTL8C, PGAP3, CD81, CLN8, PML, IRAK2, TBC1D2B, SLC2A6, CBX4, CLU, VOPP1, SPATA18, BCL9, TRIM16, CCDC97, GAN, CAMSAP1, MXD1, FZD8, CPZ, FBRS, USP35, RPLP1, SERPINH1, SULF2, EIF3I, MANSC1, GREB1, CHST7, NRXN2, HOXC10, BRD4, ARHGAP23, RIOK3, TERT, MAPK7, CCN1, ZCCHC9, DLX5, RC3H2, DUSP3, KRT18, RRAGB, ZDHHC7, NIBAN2, JPH2, MBIP, BTBD7, RBM47, SURF6, HMOX1, NFKBIA, HPS6, ZNF7, KLHL36, EDC3, CPSF6, MBD5, USF1, LGALS3BP, PRICKLE2, EPB41L1, MZT2B, RPL28, GIGYF2, CYB5R3, NUDT17, COA8, BCL7C, NUDT14, PDRG1, HSBP1L1, KDM6B, BRAT1, IGFBP7, PLAAT3, RSRP1, RARG, BCAR3, ATP5F1E, ZC3HAV1, HEBP2, ARHGDIA, SOX12, HSPA14, TNFRSF10D, FCHSD2, CITED2, PALB2, ALDOA, ZFTA, KRT80, NPPB, CCDC12, ZNF394, HOXB2, POR, SLC2A1, PITX1, ETFB, CST3, BASP1, LZTS2, METRNL, HDAC10, SLC12A8, SLC35E4, PTGES, OTUD7B, PTCD2, MED10, EPB41L4B, PSPH, TERF2IP, PCSK1N, MEF2D, SLC20A2, HOXC9, BMERB1, ZBTB7B, ZMAT3, ACTG2, CNNM4, YJU2, SLC52A2, PORCN, GBP2, DBN1, SETD1A, LVRN, PEX12, ARRDC2, MSS51, SERPINC1, COMMD5, SNAPC4, TNS1, TLCD2, LIMD2, NUDT16L1, SCO2, SHISA5, ZBTB38, MYL6, GRAMD1A, ACVR1, GADD45A, SRRT, COASY, SCAMP3, ARMC7, PRDM1, FN1, EMC8, SOX4, HELZ2, SLC25A51, CACTIN, FBLIM1, EFNB1, ASPHD1, PRR12, IRGQ, GBP1, ISG15, DDX47, TM2D3, ANKRD46, GNB2, BAMBI, ABHD4, TXNIP, IGF2BP3, ZCCHC3, ARHGEF18, RHBDD2, RAD52, ARPC5L, BLOC1S2, PLD6, HRAS, RAP1GAP2, MTSS2, NR2F2, RC3H1, BTBD19, PXN, DUSP1, ARRDC3, NDOR1, ADM, ACIN1, BICD2, SLC22A17, CREBL2, TRAPPC14, GTF2H5, CPEB4, LSM1, KIF5A, LSMEM1, CTSD, PRKAB2, ZNF623, FLVCR2, S100A16, ZNF219, SERTAD1, TNS2, DOK1, PSTPIP2, FOXF1, PFN1, RPS12, MRPL23, TBX3, ABLIM1, CBX8, COL6A1, IRF1, DDB2, ZNF496, GSTP1, VSIR, IGFBP4, VGLL4, JCAD, TRO, PAPLN, HOXB4, UBL5, JAG1, UNC13D, SEMA4B, CD63, TPBG, HEXA, IFIT5, ENO3, TLR6, APOL1, ZNF79, SALL1, RAP2B, POLR1C, ABHD17A, SGSH, LDOC1, LNPEP, TOP3B, SETD1B, GAL3ST4, MED9, NDUFB11, DOHH, UCK1, VDR, INTU, NDUFB7, MOB3A, CLP1, PLIN2, CYSTM1, ARRDC4, RBAK, HSD3B7, DRG2, NOP2, PEAR1, DCAF12, HHIPL2, PHETA1, TIMM13, PCBP4, GSN, RBM3, TICAM1, USP49, DISP1, IL7R, MYLK2, RNF19B, NF2, IFIT2, APOBEC3D, ZYX, ERBB2, BBS5, SHOX2, KANSL1, CDYL2, RGS19, ZMYND8, ATP6V0C, TLR3, METTL26, PRCC, SERF2, TRIM8, CHPF, RPLP2, SLC25A30, ATP6V0E2, CSF2, STMN3, S1PR1, EEF1AKMT3, RIPK4, XKR8, PLK3, RREB1, ABHD6, CFL1, RIPOR1, SRGAP1, TRAM2, SSR4, MIER2, IFNLR1, IL6, ATL3, HAPSTR1, FSCN1, RUNDC1, SESN2, CYB561, IFITM3, HDAC5, ZNF764, PLAAT4, RPL8, SPACDR, GPC1, UBE2J2, DEPP1, LRRC8E, CEACAM1, ARMCX4, TRIM41, COMT, SFXN3, TTYH2, ZNF74, CD70, SLC39A1, NME2, TIMP3, DNAJC16, ITGB1BP2, ZNF557, IER2, PCDHGC3, COPE, IFFO1, ADRA1B, WDR4, ALKBH4, INTS5, TRIM35, ALKBH5, FKBP8, RRAS, SH2B1, DTX3L, PLAT, HCFC1, ETV3, SLC22A15, NDUFA13, HOXB6, TMEM234, ZNF264, FILIP1, DTX4, FAU, CSRNP1, RNF146, ZNF490, ADORA2A, SRPRB, IFITM2, FOXL1, TRIM56, RAPGEF2, LUC7L, NUBP2, UBXN1, ALG1, ZNF614, ABTB2, CPA4, ARHGAP24, RAB11B, NOS1AP, SBNO2, KIF1C, TOLLIP, DUSP14, OSGIN1, PAX9, CDK11A, AFG2B, PHLDA2, GAPDH, ZNF586, NFKBIB, DUSP16, TEAD3, TRAF4, PROSER2, PHLDA1, THY1, SHISA4, CSTB, SPRED2, HIVEP3, XAF1, POU2F2, ESM1, RPL18A, NDUFS6, CLCF1, APLP2, SORBS3, RPS21, TMEM205, POLR2L, SYTL3, NENF, PGPEP1, RARB, DCUN1D3, FHDC1, IRF9, B3GALT5, MMP14, TP53I3, RPL36, FDXR, LIMA1, GPRC5A, PSAP, FIS1, RIT1, CCDC127, COL16A1, PHLDA3, TXNL4B, CHMP1A, FXYD5, ARL4C, SHC1, SMG6, PLAC8, AOPEP, CHERP, GLIS2, ACTA2, SLC14A1, KCNE5, GGT7, RPS19, FZD5, PLPPR2, LRRC15, IL24, ADAMTS16, RHOJ, RHOB, CHST3, QSOX1, NLRC5, MPPE1, SELENOO, MTCL3, SYT1, NDUFA8, SPNS1, GATA3, NOP9, UTP14A, WHAMM, EPHA4, CYFIP2, GPX4, SFN, TMA7, PRKCSH, RGS3, AP5B1, CDIPT, TMEM11, ZBTB48, DUSP12, FADS3, BCL2L2, BAZ2B, MAP1A, XRCC3, UBE2L6, KBTBD4, ZSWIM6, EIF4A2, RNF152, ANAPC11, ADAMTS6, CD68, PLA2G15, TGFBRAP1, SACK1G, ZNF408, TP53INP1, SH3TC2, MIEF1, NSMCE3, DCTN4, PLEKHH3, CCDC80, IP6K2, ANKEF1, LRIG2, CNKSR3, SNX21, KCTD5, FDX2, FOXF2, ZNF593, TRANK1, RNF114, SAT1, FOXD1, UBA52, FBXW7, RUNX3, CXCL8, TNRC6B, ZNF746, TMEM100, HOXC13, SLC6A6, NDUFB8, RBM42, AMOTL2, TTC9C, C8orf33, DUSP5, NME6, IMPG2, SLC35D2, MAP3K11, PFDN1, TSPAN31, HM13, LTBP4, PRKCD, BMP1, IL1B, SEMA7A, PDGFRA, ZNF211, POMK, ZNF787, DRP2, NCKAP5L, IGF2, MMP2, L3MBTL2, PKDCC, ZFP36L1, ARFIP2, C19orf47, GDPD5, BICRA, BAX, HRH1, C1orf115, IL32, PAWR, AKNA, NOTCH1, DMKN, DHX35, ZNF608, LBH, ST3GAL1, ITGA5, AURKAIP1, ZNF618, ITGA2, CDKN1A, LY6E, DKK1, RPS5, SMIM12, PIGT, CLASRP, ANO7, TGFB1, PLEKHF1, AIFM2, POM121C, PI4KB, TARS2, NDUFA11, LZTS1, HIVEP2, TUBB2A, CCDC102A, ARID5A, PGF, ARMC5, FOXK1, AGPAT2, ZNF462, NCK2, REXO4, TLE1, PTPRN, SH3PXD2B, GPR37, FKRP, MAP2K7, DDX56, SNAPC2, PLAU, SLCO4A1, LDAF1, TUBA1A, ERN1, SUPT7L, SPHK1, BEX3, CNOT3, TGFBR2, CHMP2A, FHIP1B, OLR1, NIPA1, BNC2, RELA, SLC16A3, SLC39A4, PDE4B, LRP10, SCAF4, PEA15, PDLIM1, DUSP10, ZFHX3, NOB1, C14orf93, RAB3IL1, PCDH18, MOB3C, NAXD, C3AR1, HLA-B, PKIG, ECM1, MVP, ZBTB4, NSMF, SEC61A1, SLC15A3, BSG, TSKU, DHX30, NSUN5, MRGPRF, ITGA10, SH3BGRL3, LRFN3, ZNF703, GARRE1, CAVIN2, TCTA, AMER1, TRAF1, SUSD6, UPP1, SFSWAP, AMZ2, FGD4, UNC119, RPS27L, BRF2, TMEM185A, MAP2K3, ROMO1, MRGBP, AAR2, ZFP41, RNH1, SMOX, BTN2A1, KRT79, VPS25, LAPTM5, EDN1, LARP6, FBXO6, HOXA3, TMEM69, NUCB1, DMRTA2, GRAMD1B, RASL12, FHIP2A, RNF217, KCTD10, GRINA, CPTP, PPP1R15A, CSNK1E, RNF180, DLGAP4, PCMTD1, ABCA1, WDR81, SPHK2, PRR5L, SF3B4, ATP9A, TCHP, GMIP, PTPN22, MXRA8, NFAT5, GNPDA1, ZNF34, RAD54L2, PPM1F, USP53, UBALD1, TLE5, ATOSB, ALKBH8, ACVRL1, CD320, EHD1, ZFHX4, TSC22D1, CDR2L, CD14, MEX3B, RPS2, STYK1, CASKIN2, ANGPT2, MFAP1, BORCS7, SGK1, EPN1, TRMT61A, PYGO1, SIL1, PKM, PEDS1, PAG1, SMG9, ZNF444, DNASE1, RND3, TLE3, HNRNPDL, PLPP4, SPRY4, TOB2, SH3RF1, NDUFS5, TUBG2, ZNF428, DOK4, RPS28, COL4A2, AVIL, LRRC42, MAP3K5, NEDD8, ABHD8, RPL13, ZNF574, SLC10A3, IRF2BP2, IL2RB, MRM2, KCNN4, RRM2B, SLC19A1, ANKRD1, CCDC28B, PSMC3, FTL, EPHB4, TNFAIP3, ARID3A, FAS, PLCD3, TGFB1I1, ELK3, SLC16A12, SNX18, PLAUR, RELT, TNFAIP2, LTBP3, TSR2, CCDC124, PNMA8A, AHNAK2, DNAJC18, SLC35A2, ACBD6, TMEM132A, MGRN1, ELOVL1, VASN, KLF5, EPHA2, TGFA, MXD4, KLHL21, RNF144B, HMOX2, FGF1, RNF187, IGFBP6, UBOX5, RNF150, GADD45GIP1, FILIP1L, PINK1, SQSTM1, MAP1S, ADORA1, TNFRSF12A, GPX1, FEM1A, DAGLB, NYNRIN, ACP2, MFGE8, IER5, USP36, HDAC9, G6PC3, PIGL, MAPK8IP3, ABCG1, PALMD, TRAPPC5, USP22, MED13L, SOCS2, MYADM, CAVIN1, HPS1, CCL2, HOXC6, NES, RGS12, TMPPE, GAB2, LPIN1, RUFY2, MB21D2, AHDC1, LAMP1, TACO1, RTKN, MGAT1, MUL1, METTL22, CRISPLD2, ZFPM2, LIF, ZSWIM7, AKAP8L, RCAN1, TBC1D25, GDF15, POLRMT, NKIRAS2, SLC66A1, SHROOM4, ARHGEF11, LIMK2, GATA6, CIAO3, C19orf53, SPSB1, TIMP1, ATAD3B, EMC3, RFX7, TBKBP1, LRPAP1, INHBA, SMNDC1, MCF2, TRIM14, GGT1, HGS, PAXX, NAB1, DPP9, TMEM208, FST, NOL3, RPSA, COL3A1, KLF13, CDKN2A, TNFRSF14, TMEM255B, ICAM1, SMPD2, CNR1, TMEM9, CHTF8, ELL, NR2F6, AKR7A2, ERRFI1, FAAP20, RRP8, GPRASP1, BRD1, NINJ1, SMPD1, NME4, LDAH, ZNF768, DAGLA, DDRGK1, A4GALT, SLC7A6OS, FHL3, PTPRR, BOC, TNK2, CNPPD1, DNAJA3, USP46, LRRC14, IL4R, DPF2, TMEM200C, FAM174A, HIC1, NAGS, SOWAHC, BHLHE41, IFFO2, TNRC18, MRPL53, TSC22D4, PXDC1, UNC5C, COL1A1, IL6R, ZDHHC24, ASB8, SLC25A45, ARSL, LYPD1, BRF1, IFIT3, CHRNA7, AEN, PEX6, MTCH1, EGR1, GSTM3, RPS15, SCAF8, ZNF668, TMLHE, BCAR1, TMEM115, CFAP251, PPP1R14B, ERF, SELENOM, DTX3, TMEM92, SIK1, TBC1D10A, RNF40, MTMR11, CAPS, AGAP3, CSF1, JAKMIP2, EDN2, NUAK2, TMEM216, RPS20, TRIB3, DLC1, FAM53C, KLF2, NDUFAF8, AGTRAP, ZNF689, METTL8, IGF1R, RNF25, ABL2, APOL3, DISP2, PROCR, FAF2, EMC10, BTBD10, RPS19BP1, ZC3H4, DCP1B, ZNF341, NDUFS8, CDC42EP1, RXRA, PLEKHO2, ASB1, ORAI3, PISD, WBP4, ATF5, PHRF1, TNFRSF10B, SERPINE1, FTH1, DUSP8, PCOLCE, SNX11, CCDC85B, ELOB, HDAC7, TNFRSF1A, RCC1L, SYNPO, HSPB1, MYO1E, SH2B2, RHPN2, SNPH, RAB3A, GRWD1, TMEM86B, ZC3H12D, RBM4, PPP2R5B, IMP4, PID1, ARHGEF3, DEF8, SDE2, RFFL, SUPT5H, COX5B, STARD13, ABCB9, YTHDF2, C1orf198, VPS18, CALHM5, DNAJC5, ACTMAP, SZT2, NDST1, TLR4, ADAMTS1, UBE2H, TAGLN, EOLA2, ZNF142, DLG4, JUNB, KISS1, COL18A1, LSM12, CCND2, PHPT1, ELAPOR1, ITFG2, ZNF3, COX6A1, BAHD1, MDM2, C2CD2, CLTB, TMEM171, LETM2, FLNC, RAB11FIP5, GLI1, SESN1, ZNF282, TIGAR, TBX2, CAPN15, TRIM22, SLC26A11, FOSL1, LRRTM2, FLCN, HPS4, GLYCTK, RTCA, IL17RE, MRPL30, RBBP6, LRRC47, FCHSD1, THBD, ZNF319, PHF12, ING4, ZNF512B, GABARAPL1, CD248, HARS2, CES2, ABCC1, UBTF, HLA-A, DAPK3, VPS37B, MICOS13, SRC, DKK2, DDX24, MON1A, MT1E, PYROXD2, ZEB2, FBXO44, APOBEC3C, NHERF2, TTC14, LATS2, ZNF777, APOL6, CLPTM1, GBP3, THAP10, CREBBP, RABAC1, UPF1, FGFR1OP2, TMEM185B, TRMT10B, LRFN4, ARL2BP, PRAG1, AOX1, CSNK1D, BDKRB1, MTG2, NUMBL, GFER, ADORA2B, CMTM3, PURB, TMEM184A, ZNF747, MAST3, ELL2, DPH1, CAPNS1, ATP6AP1, ATF3, SOD3, ITM2C, SS18L1, PTP4A1, MIDN, L3HYPDH, TNFSF9, ASB6, RIN2, SEMA4C, ZBTB43, EEF1D, TMT1B, UBL4A, MAFK, AMIGO2, PRMT2IP, BBC3, BTG2, SLC35A4, MRPL28, NFE2L2, ADAM19, SPARC, BCL9L, PIAS3, CRAMP1, ZNF317, ZNF629, MOGS, PREB, ZNF227, FZD2, IL22RA1, WBP1L, SCAF1, DDOST, S100A6, FHIP2B, RITA1, TOR4A, CCDC8, MSC, RPL37A, SH3TC1, TP53I13, TMEM156
Column: MCB.00626-16_zmb999101512sd3.xlsx-shCTRL_5FU_vs_shCTRL_DMSO-Unnamed_7
Caption: Supplemental material

Genes (1514): ESPL1, NEIL3, WBP4, KNTC1, CENPE, PHF3, C21orf58, TPX2, TRPM7, SCRN2, LDAH, CEBPZ, NMUR1, RUNX1T1, TOGARAM1, NEXN, ABITRAM, ANKEF1, ACKR3, LSS, FAM20C, SLC8A3, BRSK2, ADGRL2, UTP25, VASH1, SACS, ZNF462, LRIG2, LETM2, TSC22D1, ATP13A2, CAPN10, RAD54L2, KATNB1, CPEB2, AHR, RYBP, ATP2A1, MIGA1, TMEM156, D2HGDH, ZBTB43, RASA2, ROCK1, GCC2, HIVEP2, RAPGEFL1, CCDC61, KIF4A, SAMD9, SH3RF3, ZNF808, TBC1D9, EEA1, ZNF189, PAXBP1, CDCA3, TNRC6B, STARD13, APEH, NCAPG2, USP46, MBD5, SMARCAD1, WWC3, ITSN2, ERCC6, RFX2, SDF2L1, ADARB1, ASH1L, APC, CPA4, CASP8AP2, RND3, CMTM3, ATF3, ATXN10, CD2, RHBDL1, ZNF804A, UTP15, EPHB1, TGDS, MCM3, NCOA2, EDN1, LAT, MCM4, RSPRY1, ALKBH8, ARHGEF4, CWC27, SAMD8, INCENP, SLC30A1, MYO5C, CAMSAP2, IREB2, MYO19, TELO2, STYK1, PRPF39, CXXC1, ESM1, USP53, JAG1, VAC14, DHRS2, CHAF1A, PSRC1, TCEA2, JPT1, GSE1, GNAI1, DCBLD2, ATP10A, BCL2L12, CDKL5, ZNF75A, DLGAP5, EPM2A, DYNC1I1, METTL8, IFIT3, TMEM158, CD22, XRCC1, GNAZ, CCN1, BRWD1, STK11, DCAKD, LIPH, NSD1, CHD9, ZBTB11, PPDPF, SLC38A2, DLC1, SERPINC1, CKS1B, PEAK1, DUT, PRMT3, RPS6KA2, TAB2, TSPAN31, PIGQ, HSPA4L, TTC13, ZFY, C1RL, KMT5B, WDFY3, WNT5A, CGRRF1, LSMEM1, STX1A, ARHGAP18, CCNT1, BMP2K, CNTRL, SRFBP1, FGD4, ZCWPW1, FGD6, PAN2, MMP17, BCKDHB, FBXW7, IRF3, PPP1R3C, RAB37, VGLL3, SDC1, NR3C1, NAV3, RIOK2, COQ4, FRMD6, KIF3A, XBP1, ANKS6, TROAP, AKR1A1, SPTY2D1, HYCC2, KLHL29, ZNF615, FBXW9, THEM6, ZNF484, PEX12, HUS1, POLD4, ZNF280C, HDAC6, ABCE1, CPEB4, MARCKSL1, TOR2A, PRKCZ, RHOJ, POP1, RECQL4, CHRAC1, ARHGAP39, GALNT12, NABP1, RBBP6, HES6, SGSM3, ARID5B, GPR55, DEPDC1B, GNAQ, HOXB9, NR0B1, FASTK, SHC3, ZBTB6, NR2C2AP, LIMA1, TIGAR, MICALL2, DENND1B, SRBD1, PPP2R2A, QPCTL, GREB1, IQGAP3, ALDH16A1, ADM5, ATP8B1, ERCC6L2, ERRFI1, IL7R, TNFRSF10B, TGM3, ATAD3A, PLAG1, PYGO1, DDI2, CDIP1, KDM4A, NIPSNAP3A, APLF, CDC25B, ARHGEF25, TTC7B, LMF2, TXNRD3, SYT16, HNRNPLL, PFKFB4, ASPSCR1, SLC1A7, PDGFRA, HSPA14, CREB3L4, HNRNPA1, SNTA1, PIEZO1, DNAH1, LMNB1, DPM3, CFAP251, SHANK2, GTF2H1, ELL2, TERF2IP, ZWINT, GLIPR1, UBE2W, LCOR, SPRED1, TAF12, ZKSCAN1, TYW5, VASN, SFT2D2, DCXR, CCDC77, PDE10A, ZNF180, MYO1E, MORN1, PCLAF, MIER1, RCCD1, SPC25, SAMD9L, PSKH1, MB21D2, ZBTB10, ZNF518B, RAB33B, TLR4, HMG20B, ZNF146, HAGH, SFXN2, ZNF507, UBALD2, CDC25C, IGFLR1, NFATC4, NCAPH, EIF5, IKZF5, PRAF2, STAC2, GCDH, TBC1D24, ADNP, MPST, NFE2L2, ATG7, CMBL, FOXRED1, MYBL2, TACC3, TTC7A, CDK6, VEZT, CCDC186, PDCD1LG2, ZNF610, CERT1, SEMA3F, SNX18, ZNF624, CEP295, NCAPH2, QTRT1, ACTR1B, ZNF423, RRM2B, ANLN, NOP53, DHX32, RARB, MITF, TOPORS, HEXD, CAD, MCM5, ZNF23, VIPR1, SHMT1, TMLHE, RAB14, TBCD, PAWR, PLCB3, AGO3, RBPMS2, MATR3, ASF1B, TP53INP1, FGFR1OP2, CAT, HHEX, IDH2, QTGAL, GON7, LRRC8C, CLEC2B, ZNF616, COL7A1, SLX4IP, HOXC4, EIF4A2, ZNF317, TRIM23, SRSF5, WHAMM, DUSP10, ESX1, SPPL2B, FASN, KLHL22, IRAK2, NUDCD2, PPFIBP1, ZSWIM6, H6PD, TST, MOB1B, PLK2, KRABD5, NEDD4, TNFRSF1B, SECISBP2L, HAPSTR1, PHLDA3, FAS, FAM167A, KIF2C, LATS2, NBEAL2, GLIS3, IFNGR1, ZNF292, CALHM5, CORO7, GATA4, ABCA13, CLK4, EDA2R, CDCA8, IFIT5, HDAC9, CBLL1, ZDBF2, HSD17B7, P2RX1, AKAP9, NAP1L2, IL6R, USP9Y, POLA1, TRMT9B, CPSF1, GPSM1, FANCI, NPTX2, VCPIP1, ZNF347, XKR5, AKT1, STUB1, SLC25A10, RANGAP1, ELF1, NDUFC2, DND1, RLF, ACAD9, ADGRB1, UHRF1, SOCS4, TFRC, WDR70, EFCC1, ZNF721, ASF1A, ITGA2, FAM169A, NRG1, WDR90, APOL6, LRP8, SEMA6D, SDC3, PGBD3, PAPPA, RPL10A, ARHGEF10, DCUN1D3, DHRS11, ZNF12, SAMD5, ZNF136, GPR153, PPP6R3, RUNX1, SOX8, PGGHG, CDK18, PCED1A, DRAM1, TRUB1, KCNG1, MTHFD1, RNF14, TASOR, ATP2A3, FOCAD, XYLT1, C17orf58, INSIG1, ARHGAP5, CROCC, THOP1, KMT2C, HMX2, FAAP100, TEDC1, TBC1D16, SMURF2, ZFHX4, DAGLA, TRIM38, SNRPA, KLF5, HIBCH, ESF1, NR1D2, CUEDC1, MTA1, ATP13A3, ADAMTS6, HAUS5, SACK1D, HNRNPC, FAM133B, GNG7, PDE6D, FEM1C, NCAPD2, CCDC22, SCAF11, KMT2E, TTBK2, DCTN4, REEP1, TRPC4AP, ZNF652, MVD, PIN1, ATAD2, H1-10, ZFX, SPRY4, DHRS3, TLR3, MFAP3, SDHAF1, ZNF264, TAF13, SAV1, EDEM3, HELZ, GDNF, INHBA, EIF2AK2, ZNF614, DENND5B, RFFL, RNF6, ARL5B, NKTR, SFI1, CCNT2, MED20, SOCS6, LAP3, MTG1, SLC25A36, NCKIPSD, RASGRP2, DR1, PAG1, RNF182, MAP1A, TMEM177, APOLD1, CKAP5, GPRC5A, PPP1R12A, KIF18A, MIER3, TMEM175, MCCC1, GPRASP1, PALM, SLK, GNA13, HS1BP3, SYT14, GRIP2, DUSP1, SSNA1, TTLL1, ZC3H12D, ENPP4, TEDC2, RSF1, PDLIM3, BFSP1, ARRDC3, ZNF227, CDKN2D, ZNF441, FAM216A, MVB12B, PPTC7, ZBTB37, CDK5RAP2, EZH2, AEN, POLK, PACSIN3, SIVA1, IVNS1ABP, PFKL, TBX3, LYRM9, GULP1, THNSL2, PSPC1, DDX47, COL12A1, ZNF451, DBT, S1PR1, MRAP2, ADCY3, XPNPEP1, BUB1B, REX1BD, PIK3R1, ASB13, DNAJB14, COPG2, RNASEL, NSD2, RNF152, NOL8, PPP1R35, RBMS2, ZNF688, TRMT13, SYK, TNPO1, GSTT1, RNF150, LRRTM2, PIK3CA, KIF20A, TMEM33, UBE2C, FOXN2, BMP7, CCBE1, ZNF81, KIF26A, PLCB1, OSBPL5, SNRPB, PRC1, SPAG5, SULT4A1, GRTP1, SEMA3C, CHTF18, FAM53B, PCDH18, PHLDA1, CD274, OGG1, PTK2B, MANF, RUFY2, ADAM17, NCS1, TVP23B, SHKBP1, CYB561A3, RUMY4, TIMP3, STRN4, PGP, CEP44, NBEAL1, DMTF1, DDX27, NUFIP2, TBCEL, SESN1, MTX3, OXLD1, GINS2, MAP4K5, ZNF701, PYCR1, PTP4A1, NT5C2, PKMYT1, CNST, CBL, NRIP1, BCL9L, IMPG2, PIGV, F3, ENAH, LIG1, EXD3, LLGL2, TDG, ABCB6, CBS, NRARP, LRP5, RRP9, OTUD7B, CENPM, NAA30, TMF1, NAB1, DDX52, RBM26, ZC3H13, C11orf96, KLF12, RIN2, PALM2AKAP2, ATP5F1D, TRIOBP, FGF2, ZFYVE19, SNRNP48, RESF1, CEP85L, YTHDF3, RNF146, PLCD1, RANBP6, NUP85, IPO4, ZFHX3, IMPA2, RC3H2, E2F2, LOXL1, HARS2, FHIP2A, KBTBD11, SOWAHC, MRAS, ZNF704, SGK1, C1GALT1, ANKRD50, CCNB2, PEAR1, IPMK, FGFR3, SMARCA2, TIA1, GSTZ1, SLC12A8, NECAB3, CRYBG3, CHLSN, CAMK2N2, PTMS, THBS1, MDM2, CIT, RBBP5, RIF1, ACAP3, GOPC, FAM135A, ITPR3, KIF15, RANBP2, RNF157, CLYBL, ZSCAN20, ZNF224, CEP170, BACH1, REC8, SHC2, ATXN1L, ZNF175, SH3TC2, SLC25A35, EVL, CRYL1, MEPCE, H1-0, ACD, NT5DC2, PHF19, MFSD11, SSU72, BPTF, CCDC32, CCND2, ZNF749, PSMD12, OLR1, DNTTIP2, PALS1, ALDH1L2, FAT4, IFT140, SPIRE2, ATP6V0A2, FHIP1A, EPHA4, REEP4, BRD4, RO60, ENDOV, TTC14, CENPT, PRDM16, CHCHD7, PDZD8, TRIM22, NCAPG, RPUSD3, CDC45, ST3GAL3, HAUS7, AGO2, ALPK2, GIGYF2, SLC38A10, LSM7, TLCD5, SOCS5, DUSP3, LDLRAD4, RAB11FIP4, ZC3HAV1, SLC29A4, MCOLN1, EMC9, TAFA5, ZCCHC24, TYK2, BTBD7, UBXN7, EXOSC8, ZNF629, ARID4B, ARIH1, SAT1, ZNF284, LRP6, KNSTRN, MPG, MLH1, MYRF, ZNF623, CDKN1C, PKN2, CPXM1, PDK1, RPS6KA5, SDE2, RHBDF2, HNRNPL, ZGLP1, CHML, POMK, FNDC10, SLC25A30, TCF25, BUB1, SPEN, SPC24, TK1, GIGYF1, CNKSR1, ATP8B3, MPHOSPH10, PTAFR, TMPPE, THUMPD1, FCHSD2, MBTPS2, HES4, SEPTIN9, RFC2, CDK13, MED22, MAST4, ARMCX4, STK25, EPHA2, MAP3K5, ZNF692, CREB5, NEK2, ICAM3, HNRNPDL, ZEB1, ZC3H12C, AFF4, CACNA1H, PTPN22, PTCD2, ANKRD46, DIS3, C14orf132, MVK, FBRSL1, DKK2, ARVCF, SSH3, WDR62, HDGFL2, FRMD3, TMEM143, BAHCC1, MOSPD2, DKK1, DYNC2I2, MSL2, MED13L, RNF144B, SPAG16, SLCO2A1, TTLL5, RBM27, ZNF197, ZNF8, DCUN1D1, PURB, B3GAT3, MYSM1, RIC1, AFG2B, SLC28A3, OSGIN2, GTPBP2, PDE4B, ZSCAN30, H2BC11, BAZ2B, BIN1, PPFIA3, KIF22, ZNF223, GPRC5B, MCM6, ALDH4A1, PDE9A, SLC33A2, POP5, TMEM167B, SLC5A3, COBLL1, AGGF1, TLR5, MAP4K3, ZFP36L1, PPP4R3B, FAHD2B, SFXN5, BHLHE41, GINS4, MXD1, SLC6A17, RIT1, CENPA, ZNF281, HIPK2, CDK5RAP3, LIPE, SETD7, CDKN1A, REL, TBC1D22A, TUBB4B, MZF1, JPH3, NECTIN3, ARHGAP19, HPCAL1, HIVEP1, ZNF586, C1orf94, IPO13, AURKA, GNB1L, RGMA, TGFA, UNC5C, ZSCAN26, TDRP, ING3, NFKBIZ, EEFSEC, FN1, HAUS8, USF3, EEF1AKMT3, NR1H3, SLC37A4, IFIT2, RAPGEF2, RBM14, RCOR2, PDXP, LONP1, FHDC1, UNKL, BNC2, CCDC57, RC3H1, COPS2, PHACTR2, ESCO1, LEPROT, BOP1, NPTXR, STXBP5, HTR7, MCF2L, PIK3C2B, FBF1, C18orf21, GALK1, PPL, POFUT3, CDKN3, REEP6, NAA15, ZNF148, ANO8, ZNF518A, F2RL2, RNF180, BNC1, GRIPAP1, ZNF37A, HDAC4, PTTG1, ZNF33A, CDC20, TRAPPC9, TLR6, E2F1, NUSAP1, FGFR1, SLFN12, LIG4, ZFPM1, CCNG1, CC2D1A, SESN2, IL6ST, WHRN, STK32C, ANGPT2, STX3, DICER1, CCNB1, SLC38A4, GTSE1, CNTROB, LVRN, FBXL17, VGLL4, INTS1, PRICKLE2, ERN1, GBP3, NUAK1, MXD3, PIMREG, DUSP16, LIN7C, BPHL, TNFAIP2, PRIM2, PACS2, DGKQ, NT5M, ODF2, METTL3, BNIP2, SLC45A4, SRGAP1, PLK1, KRAS, PARVB, IGF2BP3, U2SURP, AMIGO2, ETS1, ZNF699, SLC39A11, TRABD, XAF1, CHIC1, ACBD7, LARP4, TPCN1, RNF166, CARD6, IFNAR1, DUSP14, FAF2, MBNL2, FGF19, USP38, GALNT15, PIH1D1, FBXL6, ZNF354B, ZDHHC12, RBAK, IMPDH2, RBM43, SEMA7A, ABLIM1, XXYLT1, MOB1A, SERPINB7, FNDC3A, TGFBRAP1, ATOSA, HOXC13, ZHX1, TRPS1, RMI2, TLK1, DNHD1, VAV2, ZEB2, RORA, PIF1, DGAT1, KCNE5, FGF1, SPRED2, BLOC1S2, PALMD, TRAF7, KRT8, ST8SIA5, SLC60A2, FAM81A, JMJD1C, PPP4R2, BAG5, C9orf40, KIAA1755, ZNF611, SMC5, CREBRF, SHMT2, ZNF28, EFHD1, KBTBD8, SSH2, CLPX, IPO7, KLHL11, MFAP1, ZNF816, SPATA18, SAC3D1, EBF4, PAPOLG, TRABD2B, CTTNBP2NL, PSTPIP2, ATRX, UBE2H, PI4K2B, CARS1, PLEKHM2, LYST, CCDC92, RABGGTA, B4GALT6, REST, NIPSNAP2, IL1RAP, CAPN7, FRS2, PEX7, ZBTB20, ZNF778, DNMT1, MYO9A, GREM1, ZMAT3, POLD1, FLVCR2, ZNF267, PLPPR4, CDK2AP2, HIPK3, MED13, ZNF580, NECTIN4, AJUBA, TOP1, USP47, SYNDIG1, CWC22, GMPPA, VAMP2, ZNF160, GRAMD4, SERPINE1, ARL6IP6, MORC3, PLEKHJ1, SLIT2, MAFA, BTG2, LTB4R, HMBOX1, AVIL, PCF11, DPH7, UBLCP1, SASH1, PRKAB2, ANKRD17, CACNG4, CABLES2, SH3GL1, BTBD2, MAD1L1, CDH4, AKAP11, CYBC1, PEMT, ZBTB41, ERBIN, ACSF3, AURKB, ETAA1, SLC22A15, RRAGB, ZC3H4, FLNC, TIMELESS, PLXNB1, PCK2, STARD8, ZNF644, TMEM187, LEPR, HAUS4, UBE2S, CHCHD10, CCNF, BORCS7, WRAP53, ZNF426, ROGDI, FMN2, STK38L, FILIP1L, MMP11, IER5L, TBC1D31, CCN2, NDC80, ZBTB38, R3HDM4, RUVBL2, TNFRSF10D, PSD4, TECR, TREX1, ZNF772, CDCA7, PASK, TASOR2, NUDT18, UBR3, ARHGEF16, PPP6R2, BMPR1A, COMMD4, USP15, EPHB2, C1orf56, TIPE1, PLSCR1, N4BP2, CCNA1, TCIRG1, FLII, TP73, FAHD2A, TRMT1L, ZFP1, ZNF559, ATL3, MCM7, NAA50, RHBDL3, KDSR, HRH1, SUCO, ARHGEF39, NEURL1B, SF3B1, RNF2, PRSS53, B9D1, RAB27B, SYDE2, SLC35H1, UROS, RICTOR, MFSD8, BIRC5, ABCA1, SCNN1D, TNRC6A, GXYLT1, OXCT1, CD2AP, INTS11, GAN, ZNF791, AOX1, PRICKLE1, SLC4A5, ASCC3, ITGB4, PPIG, GMFB, INO80D, GADD45A, TUFT1, ALG11, CTDSPL, PRKACB, PRR18, MAP3K2, CCDC90B, TUBB3, RPAP2, NUP210, ACCS, RIOK3, NFAT5, ENTPD7, POC1A, LRRC45, GRAMD2B, ARHGAP12, TMEM129, KIFC2, LIFR, GOLPH3L, SCAF8, LHPP, PRKAA2, UCKL1, RCAN3, PCBP3, SLC25A51, MAP3K6, TRIM56, PTPN18, CILK1, BIVM, CYS1, TET2, GTPBP10, INTU, GSDMD, ZNF654, KPNA4, PHF21B, TCF4, LMNB2, ARK2C, FN3KRP, BBS5, FADS2, RACGAP1, FDFT1, BBX, WSCD1, GFOD1, SLC12A2, SH3D19, ANKRD12, CACNA2D1, PCGF5, FEM1B, ZC4H2, ICE1, TAOK1, DNAJC16, SH3BGRL, CAVIN2, FAAH, MCM2, LMF1, RAB8B, H2AX, MYEF2, AHNAK, LNPEP, FER, HCN3, LBH, RALGPS2, ZNF536, IL1A, ZNF845, FBXO11, ZSCAN25, PUS7L, FAM221A, ZFAND5, DSTYK, ABL2, TRIP11, DDX11, TRAIP, PDE4D, GAMT, THRB, CTNNBIP1, MAP1B, ZNF557, PALB2, MLH3, SH3RF1, STRN3, TENT4B, KMT2A, DOP1A, KRR1, KIAA1586, PPP1R3B, WNT5B, GDF15, LCLAT1, ZNF655, ZNF34, SRGN, MIB2, SEMA3A, MICAL1, SMNDC1, KCNAB2, SLC9A7, CALML4, ZNF117, SPSB4, SKIL, PCYT2, SNX29, SYT1, NAGK, ACADS, ANKRD1, PRDM1, C16orf95, APBA3, DHTKD1, TRIM65, FAT1, PCYOX1L, MAP3K1, PCMTD1, BDKRB2, CRAMP1, TMC7, NUDT8, KANSL1, BMP8B, ZZZ3, PPOX, CYFIP2, RB1CC1, MBIP, PANK3, KLHL9, C11orf68, MEF2C, RAD9A, TGFBR2, UBAC1, GRK6, TWIST2, TENT5A, COL13A1, PLCB2, PKN3, NIPA1, RFX7, ZNF469, PPP1R12C, KLF15, PRKAR1B, WDR76, ACAD10, PAQR4, TIMM23, JAG2, VSTM2L, PPP1R3E, B3GALT5, OBSL1, CRTC1, CRAT, ZNF362, KLHDC3, PPP1R37, DYRK2, RIPK2, RAB30, ZNF107, ACSF2, RNF217, TRMT2A, OVGP1
Column: MCB.00626-16_zmb999101512sd3.xlsx-shCDK19_5FU_vs_shCDK19_DMSO-Unnamed_1
Caption: Supplemental material

Genes (715): KLF15, ASPSCR1, D2HGDH, PDLIM3, COQ4, LMNB1, MARCKSL1, B9D1, KRABD5, UBAC1, LAP3, QTRT1, MVK, MCCC1, SH3RF3, PI4K2B, NFATC4, TTC7B, NBEAL2, HS1BP3, INTS1, FAM221A, NCAPG, TRABD, DCAKD, PDXP, INSIG1, CKAP5, C9orf40, STAC2, BTBD2, LRRC45, QTGAL, C17orf58, ITPR3, COL7A1, TIMM23, HIBCH, MEPCE, EMC9, NPTXR, NRARP, GTPBP2, HNRNPA1, CDK18, WWC3, SIVA1, H1-10, MTG1, CAT, MCM7, INTS11, TRPC4AP, BDKRB2, TPX2, ALDH16A1, SFXN2, KIAA1755, EVL, PLSCR1, MED22, CDIP1, STUB1, ACADS, CDC25C, SSU72, EFHD1, PKN3, C21orf58, PRC1, FOCAD, BCKDHB, EPHB1, RPUSD3, SDC3, TEDC2, SHANK2, COPG2, PTK2B, CEP44, RASGRP2, TBC1D31, APLF, ADARB1, TFRC, FGFR3, EBF4, NIPSNAP2, FASN, PKMYT1, GRAMD4, PIGV, ATG7, ZNF423, ARHGEF10, GSE1, RGMA, KIF4A, GAMT, ADM5, GNB1L, CENPE, THEM6, TRMT2A, RUVBL2, OXLD1, ARK2C, CABLES2, RHBDL1, THOP1, CDK2AP2, MVB12B, MFSD11, BPHL, FAM81A, NEK2, ADGRB1, NT5M, LSS, CDC25B, UBE2C, SLC1A7, ZCCHC24, SFI1, PCED1A, DNMT1, NDC80, ZNF688, R3HDM4, CTNNBIP1, RCCD1, IMPDH2, KATNB1, WDR70, NEIL3, RHBDL3, LMF1, EZH2, C14orf132, ROGDI, E2F2, PRMT3, TUBB3, GALNT15, RAB37, SEMA3F, MCM6, INCENP, UHRF1, KIF22, RNF166, RABGGTA, PRSS53, PCK2, XYLT1, C1orf56, GINS2, H2AX, REX1BD, FAAP100, POP5, ESX1, TTC13, CROCC, MVD, ATP2A1, PHF21B, ASB13, GCDH, MRAP2, PLEKHM2, XKR5, SCRN2, GSTT1, NUDT18, SLC37A4, PIN1, PRKCZ, TREX1, POLD1, UNKL, OSBPL5, ARHGEF16, TYK2, DDX27, OGG1, ACAD9, VAMP2, CPSF1, GSDMD, ATP6V0A2, MYRF, REEP6, TTLL5, BIN1, HPCAL1, NUP85, HCN3, PASK, KCNG1, APEH, ESPL1, PTMS, C11orf96, RACGAP1, ZNF362, HDGFL2, LHPP, TLR5, BOP1, CDKN3, MMP11, SPIRE2, MZF1, BIRC5, TBCD, SAC3D1, POC1A, ICAM3, RANGAP1, GNG7, TELO2, AURKB, HDAC6, BUB1B, MORN1, SGSM3, ST8SIA5, ABCB6, DCXR, CNKSR1, TMEM187, HES4, REEP1, LAT, CARS1, IPO13, NAGK, FBXW9, EPHB2, FGFR1, LLGL2, SACK1D, NCAPG2, CDK5RAP3, GSTZ1, CAPN10, CCNF, TK1, FAHD2B, CENPA, SLC8A3, NCS1, NUSAP1, UBE2S, FN3KRP, VIPR1, IFT140, TACC3, GPR153, SRBD1, ATAD3A, DGAT1, SLC45A4, H1-0, FAM167A, HEXD, PIH1D1, HMX2, CYBC1, LRP5, SHC3, WHRN, TMEM177, ZFPM1, PFKFB4, BMP8B, VASH1, GATA4, TRMT9B, PDK1, REEP4, VSTM2L, IDH2, TBC1D22A, CENPM, KDM4A, ANLN, ACCS, IER5L, TMEM158, FOXRED1, TRIM65, SH3GL1, STK25, SNRPB, IGFLR1, ZFYVE19, MAP3K6, TROAP, NR0B1, LRP8, CHCHD10, CDC45, PPDPF, MXD3, KLHDC3, MLH1, ARVCF, ZNF536, ZNF580, HOXB9, PDE9A, TNFRSF1B, ZNF469, DHTKD1, SLC25A35, PYCR1, CCNB1, SLC29A4, GRIPAP1, CCNA1, RAB11FIP4, H2BC11, TMEM129, PCYT2, SPC25, GTSE1, FDFT1, LONP1, FAM216A, OVGP1, CIT, VAV2, GALNT12, TPCN1, WDR76, ZC4H2, CDC20, DND1, BFSP1, AKR1A1, ARHGEF39, CTDSPL, GIGYF1, UROS, LIG1, EFCC1, ANO8, FBXL6, SFXN5, SHC2, KLHL29, THNSL2, QPCTL, PGP, ATAD2, VAC14, DHRS11, PTTG1, HOXC4, CNTROB, PIEZO1, OBSL1, CDK5RAP2, ATP8B3, PPL, ANKS6, ST3GAL3, METTL3, HAUS5, LTB4R, SLCO2A1, PSKH1, CYS1, FBF1, ITGB4, PIGQ, ZNF704, DUT, MRAS, PSPC1, IPO4, CBS, DNAH1, CCDC77, NUDCD2, ZNF692, PACS2, ZCWPW1, FBRSL1, RMI2, TOR2A, FAM20C, WNT5B, CDCA7, SLC25A10, TAF12, HNRNPL, ODF2, UCKL1, PAQR4, TST, SLC6A17, MCOLN1, EPM2A, TRAPPC9, TTC7A, ACTR1B, HDAC4, NMUR1, C11orf68, CHLSN, FNDC10, BAHCC1, TIPE1, CRYL1, TECR, PPP6R3, ACAD10, SPC24, PPOX, NCKIPSD, FAM53B, ARHGEF25, SPAG16, BRSK2, P2RX1, SPPL2B, CDCA3, CD2, PIMREG, DDX11, PLCB3, DHRS2, CRAT, PFKL, MYO19, CC2D1A, CCDC22, JPT1, GRK6, CYB561A3, PEMT, MYBL2, NPTX2, CORO7, PTAFR, FADS2, COL13A1, TTLL1, HAUS7, REC8, SNTA1, KIF15, POLD4, LEPROT, PPP1R35, DEPDC1B, MMP17, ARHGAP19, PGGHG, RFX2, CAMK2N2, AKT1, RBPMS2, LOXL1, MICAL1, STK32C, RAD9A, WSCD1, TEDC1, PRAF2, ACBD7, HSD17B7, CDKN1C, FGF19, STRN4, MIB2, CCDC92, CXXC1, KLHL22, ATP10A, MPST, WRAP53, SDHAF1, MCM5, XPNPEP1, PPP1R3E, HAUS4, CCDC57, TWIST2, XBP1, ZGLP1, SRSF5, NOP53, EXOSC8, GRTP1, IRF3, MAFA, SPSB4, HAGH, RFC2, DHRS3, PLCD1, SLC39A11, MAD1L1, CKS1B, SYNDIG1, PTPN18, SLC35H1, SMARCA2, TRAIP, CHRAC1, TRAF7, KIFC2, RAPGEFL1, PSD4, NCAPH, SNX29, NIPSNAP3A, PLXNB1, BMP7, TP73, CRTC1, NCAPH2, SNRPA, ARHGAP39, SOX8, MTHFD1, TMEM175, GON7, CCNB2, AURKA, MCF2L, SHMT2, CREB3L4, CCDC61, NEURL1B, DYNC2I2, CUEDC1, TIA1, NSD2, ADCY3, DPH7, CDKN2D, C1orf94, WDR62, CAD, PIF1, PLEKHJ1, SHMT1, CD22, NUP210, NR2C2AP, IQGAP3, FAHD2A, SYK, FANCI, MICALL2, SEPTIN9, NR1H3, APOLD1, CACNA1H, CHTF18, B3GAT3, SDC1, ZWINT, C1RL, DLGAP5, KBTBD11, LMNB2, GNAZ, RECQL4, WDR90, GINS4, TMEM143, MPG, PALM, CNTRL, HMG20B, PAN2, IMPA2, ATP2A3, PCBP3, PPP1R37, EEFSEC, FLII, DYNC1I1, PSRC1, PPP1R12C, HAUS8, TRABD2B, STARD8, GMPPA, XRCC1, NT5DC2, RRP9, TUBB4B, H6PD, ARHGEF4, PRKAR1B, ATP13A2, UBALD2, SSH3, CENPT, BCL2L12, MYO5C, EXD3, APBA3, PLCB2, RUMY4, ARL6IP6, PDE6D, DNHD1, CHCHD7, KIF26A, ASF1B, NECAB3, TXNRD3, ACD, MTA1, TBC1D16, GRIP2, TGM3, ACSF2, RNF157, MCM3, XXYLT1, JAG2, GALK1, PPP6R2, KNTC1, CACNG4, KIF18A, PCF11, COMMD4, LMF2, DHX32, OXCT1, FASTK, SCNN1D, NUDT8, TAFA5, LYRM9, E2F1, RHBDF2, RPS6KA5, SDF2L1, CHAF1A, CLYBL, CPXM1, SLC38A10, RPS6KA2, GPR55, ACSF3, STK11, ENDOV, PACSIN3, TCIRG1, CDCA8, MCM2, SHKBP1, PCYOX1L, PEX7, BUB1, PRDM16, DPM3, TRIOBP, LDLRAD4, PLK1, LIPE, ALDH4A1, HES6, FAAH, PCLAF, POLA1, TCF25, C16orf95, CALML4, MYEF2, JPH3, ACAP3, CDH4, BIVM, SLC33A2, ZDHHC12, TIMELESS, ALDH1L2, PPFIA3, MANF, ATP5F1D, KCNAB2, HNRNPLL, PRIM2, DGKQ, KRT8, KIF2C, LSM7, SPAG5, ATXN10, RPL10A, CCDC32, TBC1D24, RCOR2, KIF20A, KNSTRN, PHF19, SSNA1, NCAPD2, PARVB, TCEA2, PRR18, MCM4, GPSM1
Column: MCB.00626-16_zmb999101512sd3.xlsx-shCDK19_5FU_vs_shCDK19_DMSO-Unnamed_4
Caption: Supplemental material

Paper: PMC5472832 (part 2 of 3)
